Paper: PMC12766576
Source: Rummagene, which extracts columns of genes from supplementary tables. Genes are given as human symbols even where the study used another organism, and not in the table's order.

Column: develop-152-204811-TableS2.xlsx-Summary-Regulon
Genes (20): BRCA1, E2F7, E2F8, ETV4, FOXO1, IRF9, JUN, KLF15, LHX1, LHX5, MSX2, NFIX, ONECUT2, POU3F2, RFX4, SOX21, SOX8, TCF12, TFAP2A, TFAP2C
